Paper: PMC11790535
Gene lists read by software from the paper's tables and supplementary files (Rummagene). Names were converted to human gene symbols, whatever the organism studied; row order is not kept.

Column: 18_2024_5552_MOESM1_ESM.docx-2-Gene_name
Genes (487): CUTC, CD276, TTC12, LRRC1, CCNA1, RNASEH2A, POC1A, POLB, LYZL4, SCCPDH, CCDC150, KDR, GSTO2, ARRDC5, PP2D1, TEKT3, HYLS1, CPVL, TMEM270, ERICH6, TSACC, MRPL51, SPATC1L, LIN7A, RABEPK, SUN3, EFCAB3, TOMM7, DNAJB13, FAM170B, EFHB, GARIN2, PRSS37, ACYP1, CFAP45, FSCN3, AQP11, VWA3B, PPIL6, NUDT18, CEP41, PLCD4, ACTL9, IQCM, OTUD5, ICA1L, RSPH9, SPRY1, TMEM247, RNF19A, MAPK14, PGAM2, CABYR, AKIRIN2, GOLGA7B, CATSPER4, OAZ3, ADIG, TMEM190, ADAM30, INSYN2B, LRRD1, ACOT7, CCDC81, ZFP30, SPATC1, SPATA45, DDIAS, IQCF5, HS6ST1, NID1, SPACA4, CEP89, CCDC171, DNMT3A, WDR53, LPCAT3, ADAM20, RUVBL2, FOXJ1, KIZ, STAT4, MTTP, CCDC181, FSIP1, CFAP61, UBXN10, PRM1, MMEL1, ANKRD49, LPIN1, UBQLN3, NPHP1, GLT6D1, NCBP1, ADTRP, ASRGL1, TXNRD3, SPATA24, PTCH1, SLC25A41, SPAG4, TTLL5, CCDC89, KIF2B, GPANK1, OSCP1, USP44, SIRAL1, TPPP2, POC5, SPMAP2L, DMAC2L, PLXNA3, ARFGAP3, NECTIN3, CEP57L1, LANCL1, RCOR3, ATP6V1E2, SNX12, WDR54, CCDC146, TEKT2, CHIT1, ODF2, YBX3, MPC2, FBXO39, USP15, MCMBP, SKI, LGALS8, TMF1, TNP2, ETS1, PPM1D, STAT5B, LRRC74A, CNBD2, BEST1, ZC2HC1C, ADORA3, BPIFA3, COIL, NSMCE1, LIPI, GSTT4, PHYHIPL, BANF2, FAM229B, SPATA6, DYRK3, HIPK4, CDKAL1, ZMYND11, MYCN, AMZ2, TMEM95, ADAM21, SPATA17, PAM16, FGD1, SEL1L2, RGSL1, ADD1, ASB17, ARMC12, ACTRT1, TTLL9, LRRC72, ST7L, SLC17A6, PTPDC1, SPATA9, CHD5, PDZRN3, PRSS56, BTBD16, CCDC175, AMN1, SAXO2, VPS26A, TSGA13, TEX47, CEP63, LRRC51, DTX4, CFAP263, TMEM232, AGBL4, TBPL1, FAM187B, CRELD2, FHAD1, LRRFIP2, DHH, FAM161A, SPZ1, PMFBP1, SPATA1, GGN, WDR12, MROH9, FKBP9, ACSBG2, PPP1R42, LSM2, SPATA7, SEMA6D, MELTF, TRIM42, IQCE, DHRS1, GCNT3, CFAP210, FTMT, EIF2S1, SPA17, PRSS21, SOX5, CFAP36, SPAM1, KLHL41, SELENOV, DCTN2, HSPA1L, SPATA20, CFAP299, AKAP4, PKIB, IFT57, ADCY10, PDZD9, PRSS54, STX18, CD99L2, CAGE1, DRC11L, LRRC28, F12, GAPDHS, ZCCHC13, NME8, IRAK1, COL6A2, MRPL47, CDCA3, GSG1, PROCA1, NDST1, RIOK3, PPP2R3C, UCHL3, GTSF1, CFAP58, SLC22A14, TMCO2, MFF, LRRC18, SH3GL3, ACRV1, ARSA, COL6A1, CNBD1, TSSK2, ENKUR, HEATR4, MTF1, TTC29, MECP2, SPACA1, USP22, SPAG1, GLIPR1L1, FBXL13, NYNRIN, IQCF1, TRIM36, LKAAEAR1, SFRP1, PCDHB1, PROM1, TSSK4, KIF3B, SPMIP1, ANTXR1, ACRBP, PDILT, ARMH2, EXOSC3, VDAC2, SPMIP9, KATNB1, DDX20, TSGA10IP, TMC5, ZMYND12, LRRC43, CATSPER2, TTC21A, PRM2, CIMAP1C, ARAP1, GALNTL5, LYAR, PLCZ1, ACTR10, STK39, MTMR6, CFAP126, XRRA1, PRSS58, SCLT1, LYRM7, CCDC70, YPEL1, CCDC40, GPR15, RWDD2A, ACTL7A, TMEM202, AKAP3, SPPL2C, USP50, GARIN1B, GRK4, SPACA9, RNF144A, APOBEC4, EIF2AK3, SMAD3, NKAPL, DCTD, MINDY4, CFAP161, RNF19B, ODAD4, CCDC148, CEP95, CFAP157, GARIN3, DDX25, BSCL2, FAM76A, SPCS1, PGK2, SLFNL1, CATIP, GPR160, CDKN3, FEM1C, TEX50, ARIH2, BSPRY, LYRM1, TTLL10, LDHA, TEX36, GOT1L1, ZAN, ANKRD60, FBXO24, SAXO1, PPEF1, SMCO2, ST8SIA3, INSL6, AVEN, UPF3A, MTFR1, GMPS, KIF27, FHL5, UBAP1, GALNT3, STARD6, POGLUT2, CENPU, MOK, CIB4, ST3GAL2, FBXO36, CFAP100, ZDHHC5, ENKD1, TSKS, CDH12, SSMEM1, IRAK1BP1, PTK7, MROH2A, ITGAE, CCHCR1, SLC16A7, RIBC1, IQCK, MEA1, STT3B, SPATA19, TRIM17, SERPINH1, BCL2L14, CBY2, ARMH1, EHMT1, SPOUT1, CFAP119, OTUB2, CCDC178, FGFR1OP2, CCNB2, CFAP43, DNAJB1, GNPAT, ARL13B, COMP, GLI1, TMEM120A, WDR31, TEKTL1, AK1, PACRG, ACTR8, SPMIP7, YJU2B, VWA3A, AGTPBP1, KIFAP3, TEKT5, DNAJC5B, LARP1B, ODF1, CCDC184, FKBPL, DYRK4, SPAG16, PXDN, FAM50B, CREM, IZUMO2, ZPBP2, CFAP97, SMCP, OSBP2, CIMIP4, CTNNA3, MKRN1, CHRAC1, GTSF1L, DDI1, CCDC33, TNFAIP2, GARIN4, SPATA18, MBTPS1, KIF17, BCAP29, ANKEF1, KANK2, FA2H, MYCBPAP, LRP2BP, NDUFAF2, DNAI4, STPG1, ANKRD61, LRRC9, AK8, ARL4A, CEP76, LRRIQ4, PRKN, GPAT3, SPMIP8, GGNBP2, NOX3, SDCCAG8, PRSS51, PIP4K2B, GARIN5A, FNDC8, CDKL3, KLF17, PLAAT1, ZBBX, BAG5
